Source: Rummagene, which extracts columns of genes from supplementary tables. Genes are given as human symbols even where the study used another organism, and not in the table's order.

Genes (10): GAPDH LDLR FAS DGAT1 CYP7A1 SREBF2 SCD PCSK9 DGAT2 ABCG8
Column: 12944_2021_Article_1606.nxml--Primer
Caption: via the Trizol method. The primers of the interested genes were listed in Table **1**  The primers used for the polymerase chain reaction (PCR) reactionGAPDHhamsterSREBP-2SREBP-1cABCG8LDLRLXRαPCSK9CYP7A1mousePPARαPPARγFASACC1SCD1DGAT1DGAT2

Paper: PMC8667404
